Gene lists read by software from the paper's tables and supplementary files (Rummagene). Names were converted to human gene symbols, whatever the organism studied; row order is not kept.

Genes (9): CYP17A1, DGAT2, GAPDH, LPL, NPC2, SCD, SREBF1, SREBF2, STAR
Column: main.nxml-Table_1-Gene_Name

Paper: PMC12163139
